Paper: PMC9034670
Source: Rummagene, which extracts columns of genes from supplementary tables. Genes are given as human symbols even where the study used another organism, and not in the table's order.

Column: MGG3-10-e1909-s001.docx-0-Gene
Caption: including 10 missense variants and one nonsense variant. The results are shown in Table **S1**  Table S1  Click here for additional data file
Genes (11): AMOTL2, DPH1, GBA1, KCNA2, NBPF8, PIEZO1, PLCH1, SOX9, SPATA31F1, TAS2R19, UBR4
